Paper: PMC8239358
Gene lists read by software from the paper's tables and supplementary files (Rummagene). Names were converted to human gene symbols, whatever the organism studied; row order is not kept.

Column: fimmu-12-685344.nxml--Target
Caption: in the lungs (22). miR-192 targets ZEB2, MIP2α, TRIM25, IL-17RA, and Rictor mRNAs ( **Table 1**)  Immune regulatory miRNAs and their targetsZEB2MIP2α (CXCL2)TRIM25IL-17RARictorIL-12p35PDCD4PTEN14-3-3ζCAB39IKK-β
Genes (6): CAB39 PTEN PDCD4 TRIM25 IL17RA ZEB2
